Gene lists read by software from the paper's tables and supplementary files (Rummagene). Names were converted to human gene symbols, whatever the organism studied; row order is not kept.

Genes (14): ATF6, BAX, BMP15, CAT, CCNB1, ERN1, GAPDH, HSPA5, MAPK8, MOS, NANOG, POU5F1, SIRT1, SOD1
Column: animals-14-00449.nxml-Table_1-Gene

Paper: PMC10854851
